Paper: PMC9607910
Source: Rummagene, which extracts columns of genes from supplementary tables. Genes are given as human symbols even where the study used another organism, and not in the table's order.

Column: pharmaceutics-14-02027.nxml--Urinary_Biomarkers
Caption: exosome biomarkers implicated in bladder cancer tumorigenesis [85,87,88,89]. These urine-based markers are characterized in **Table 1**  Identified Urinary Biomarkers for Bladder CancerCD36CD73CD44CD9TSG101EDIL-3Alpha 1-antitrypsinMUC1MUC4MAGE-B4miR-21GALNT1UCA1MALAT-1UCA 201
Genes (8): TSG101, CD36, CD44, MUC1, MUC4, NT5E, CD9, GALNT1
